Gene lists read by software from the paper's tables and supplementary files (Rummagene). Names were converted to human gene symbols, whatever the organism studied; row order is not kept.

Genes (10): LILRA2, TEDC1, RGSL1, UPF3A, PTPN21, LATS2, ABCB8, GYPA, TYR, EML3
Column: 12859_2020_Article_3356.nxml--FRS
Caption: Tables 1 and **2**  Survival prediction: list of the most-frequently sampled genes by the different algorithmsZNF658LIMK2HAPLN2237969_atLOC644135240923_atANKRD54UBN2234834_at215828_atCACNG8CTSCEPS15P1HCN2P2RX5-TAX1BP3MMP14

Genes (9): PCDHB2, ME1, DCAF8, CHAF1A, DNASE1L3, KCNS2, DAZ1, TNRC18, ZNF428
Column: 12859_2020_Article_3356.nxml--HS

Genes (11): CXADR, DRP2, JMJD6, HIPK3, CCDC116, ATF3, EXOC5, ARFGAP2, AHI1, GHSR, ZNF540
Column: 12859_2020_Article_3356.nxml--RS

Genes (9): ZNF658, MMP14, ANKRD54, HAPLN2, HCN2, UBN2, CTSC, CACNG8, LIMK2
Column: 12859_2020_Article_3356.nxml--BN

Paper: PMC7068866
